Paper: PMC2896865
Gene lists read by software from the paper's tables and supplementary files (Rummagene). Names were converted to human gene symbols, whatever the organism studied; row order is not kept.

Column: JBB2010-726413.nxml--Four_datasets
Caption: score for each tumor that were regarded as the candidate cancer genes listed in **Table 4**  The 10 top-ranked genes selected for the four datasetsgene symbolHPNMAFABL1GSTP1KIAA0430WWC1JUNBPEX3RND3P4HB
Genes (11): BCR, ECM1, DNTT, CD72, MPP1, TCFL5, IRAG2, NONO, CD99, PLXNB2, SMARCA4

Column: JBB2010-726413.nxml--Unnamed_2
Genes (10): TFPI2, SERPINB5, PDLIM4, PI15, ACTG2, COL3A1, SFRP1, KRT17, CTHRC1, FN1

Column: JBB2010-726413.nxml--Unnamed_4
Genes (9): CSRP1, FUCA1, FXN, C3, MT2A, MYH9, PMP22, TSPAN7, DES

Column: JBB2010-726413.nxml--Unnamed_6
Genes (10): PEX3, RND3, JUNB, P4HB, HPN, ABL1, WWC1, MAF, GSTP1, MARF1
